Paper: PMC5714283
Source: Rummagene, which extracts columns of genes from supplementary tables. Genes are given as human symbols even where the study used another organism, and not in the table's order.

Column: EHP347.nxml--Unnamed_10
Caption: genome-wide significant association (rs1619661; p=2.11×10−8) and 22 subthreshold associations (5×10−8<p<5×10−6) across six independent loci (**Table 2**)  Findings from the trans-ethnic, fixed-effects, inverse variance-weighted meta-analysis, including sub-threshold associations (5×10−8<p<5×10−6)CXCL12ARSASNX16ABCA13-CDC14CERBB4MAFB
Genes (5): ARSA, CXCL12, ERBB4, MAFB, SNX16
